Paper: PMC10354178
Source: Rummagene, which extracts columns of genes from supplementary tables. Genes are given as human symbols even where the study used another organism, and not in the table's order.

Column: 41467_2023_40071_MOESM4_ESM.xlsx-TableS1-Gene_name
Caption: to HU, and ADP-ribosylated peptides enriched from cell lysates by affinity purification using the Af**1**  Supplementary Data 1
Genes (120): H3-4 ATAD5 POLA1 KIFC1 RPL4 MACROH2A1 APOBEC3C FEN1 ZFP64 TOP2A DDX21 GAPDH PNN DIMT1 H1-5 HMGN2 H3C1 XRCC1 AHCY TOP1 CIRBP FAM76B H3-3A HNRNPU RFC1 PARP2 MPG ELOA SIRAL1 PRPF31 RFC4 HMGA1 MKI67 BAZ1B SLF1 BMS1 H1-0 H2AX HP1BP3 PARP1 CHAF1A ARHGAP11A CPSF6 DHX37 CDCA5 PPIF H2BC11 SUB1 HMGN1 TOP3A PDIA3 POLE HMGB2 DTX2 SRSF1 MCM10 CSE1L RPS3A AGAP3 DCLRE1A PCLAF ATR RPA1 PRKDC NUSAP1 LMNA ASAP2 ZC3H18 SSRP1 HNRNPA1 ATP5F1B NPM1 UBB ESCO2 PCMT1 ALYREF IWS1 KHDRBS1 HNRNPA0 DEK YY1 LIG3 RPS5 RBMX CCT8 RALY CHD1L ANLN POLD3 SLTM GPATCH11 NSMCE1 SENP3 EEF1A1 H2BC14 XPC CBX2 SRSF2 NOLC1 BLM RPA3 H1-4 RPL13 HSPD1 ZNF512 DIDO1 H1-1 TIMELESS NUCKS1 PIMREG USP36 P4HB PCDHB7 HNRNPC PHAX DDX42 KIF13A MRE11 SUPT16H XRCC5
